Paper: PMC10289945
Source: Rummagene, which extracts columns of genes from supplementary tables. Genes are given as human symbols even where the study used another organism, and not in the table's order.

Column: 18_2023_4828_MOESM1_ESM.pdf-12-Antibody
Caption: Supplementary Figure 1. Baseline expression of CD40. Related to Figure 1-3. (A). Baseline expression of CD40 on different subsets of human immune cells. Mean fluorescence intensity (MFI) of CD40 is shown (n=7). (B). Baseline expression of CD40 on different subsets of rhesus macaque immune cells. MFI of CD40 is shown (n=13). (C). Gating strategy for phenotyping of innate immune cells. (D). SDS-PAGE shows the kilodalton (kDa) of different products from each step during the preparations of Fab and F(ab’)2. (E). Endotoxin detection assay indicates the endotoxin content level of MAB273, its Fab and F(ab’)2 fragments, CP-870,893 and IgG1-LALA control antibody by the readout of OD value. Standard = standard positive controls. Supplementary Figure 2. Safety monitoring and change of cell frequencies. Related to Figure 4. (A). Safety monitoring by clinical chemistry tests. (B). Safety monitoring by complete blood counts. (C). Cell frequencies normalized by CBC over time. (D). Weight and body temperature change over time. Supplementary Figure 3. Validation of Alexa Fluor 680-conjugated MAB273 and gating strategy. Related to Figure 5. Alexa Fluor 680-conjugated MAB273 labeling test (A), CD40 binding ELISA test (B) and activation test (C) on rhesus PBMCs before tracking immunization. (D). Gating strategy for tracking Alexa Fluor 680-conjugated MAB273. Supplementary Figure 4. MAB273 signal in vivo in NHP and immune cell infiltration. Related to Figure 5 and 6. (A). MAB273+ CD45+ cells normalized by counting beads in peripheral tissues and blood. n=3, mean ± SEM. (B). CD45+ immune cells normalized by weight or counting beads at site of injection and draining LNs. (C). Graphs show cell subsets from (B). n=3, mean ± SEM. (D). Pie charts show proportion of different CD45+ immune cells at the injection site, the primary and secondary draining LNs. The values are the average of three animals. (E). Flow plots of one representative animal show MAB273+ B cells and MAB273+ MDCs at site of injection and draining LNs as well as PBMCs. Supplementary Figure 5. Antibody responses after MAB273 administration in NHP. Related to Figure 7. (A). Levels of MAB273 in NHP plasma over time in immunogenicity study. LLOQ=lower limit of quantification, LLOD=lower limit of detection. n=3. (B). Rhesus anti-human MAB273 IgG titers over time. (C). Volcano plots of differentially expressed genes in blood, “D0” is the day before prime immunization, “D79” is 48h after the second boost. (D). Anti-Env peptides IgG titers over time. (E). Anti-Env protein IgG titers over time. Rhesus plasma from animals immunized six times with Env protein were used as positive control. Supplementary Table 1. Fluorescent staining antibodies used in flow cytometry. Supplementary file1 (PDF 1105 KB)
Genes (9): CD14, CCR7, CD209, CD70, PTPRC, CD8A, CD40, IL3RA, CD80
